Paper: PMC11829875
Source: Rummagene, which extracts columns of genes from supplementary tables. Genes are given as human symbols even where the study used another organism, and not in the table's order.

Column: 12672_2025_Article_1892.nxml-Table_1-Gene; 12672_2025_Article_1892.nxml-Table_2-Gene
Genes (10): SOX12, SOX14, SOX15, SOX17, SOX18, SOX3, SOX5, SOX6, SOX8, SRY

Column: 12672_2025_Article_1892.nxml-Table_3-Gene
Genes (9): SOX12, SOX14, SOX15, SOX17, SOX18, SOX3, SOX5, SOX6, SRY
